Gene lists read by software from the paper's tables and supplementary files (Rummagene). Names were converted to human gene symbols, whatever the organism studied; row order is not kept.

Genes (11): ABCG5, ABCG8, CYP7A1, FGFR4, HMGCR, LDLR, NPC1L1, NR1H3, NR1H4, SLC10A2, SREBF2
Column: KGMI_A_2623578_SM9876.docx-0-Genes

Paper: PMC12867402
